Paper: PMC12409434
Gene lists read by software from the paper's tables and supplementary files (Rummagene). Names were converted to human gene symbols, whatever the organism studied; row order is not kept.

Column: jmb-35-e2504029.nxml-Table_5-Name
Genes (10): AKT1, BCL2, CASP3, EGFR, ESR1, GAPDH, MMP9, PTGS2, SRC, TNF
